Paper: PMC6888459
Gene lists read by software from the paper's tables and supplementary files (Rummagene). Names were converted to human gene symbols, whatever the organism studied; row order is not kept.

Column: ijms-20-05671.nxml--Protein_Name_Human; ijms-20-05671.nxml--Protein_Name_Rodent; ijms-20-05671.nxml--Gene
Caption: glutamate and aspartate across the plasma membrane [5,6,7,8,9]. Five different EAATs have been identified (**Table 1**)  Nomenclature and properties of EAATsSLC1A3SLC1A2SLC1A1SLC1A6SLC1A7
Genes (5): SLC1A1, SLC1A2, SLC1A3, SLC1A6, SLC1A7
